Gene lists read by software from the paper's tables and supplementary files (Rummagene). Names were converted to human gene symbols, whatever the organism studied; row order is not kept.

Genes (7): CD14 IL2 CD19 CD4 CD8A IL10 IL4
Column: fimmu-15-1443936.nxml-Table_3-Specificity

Paper: PMC11402665
